Paper: PMC12045605
Gene lists read by software from the paper's tables and supplementary files (Rummagene). Names were converted to human gene symbols, whatever the organism studied; row order is not kept.

Column: develop-152-204533-s1.pdf-1-Gene_name
Genes (5): ZBTB16 ZNF385C RNF150 SIX1 PICK1

Column: develop-152-204533-TableS1.xlsx-otic_genes-Gene_name
Genes (253): NOAZFP IRF6 DUSP6 RCC2 COTL1 CCDC125 NSRP1 ADRA2A PDLIM5 PRDM1 DUS4L SLC7A5 SDHB JPH1 PAK1 DACH1 CD99 TP53I3 GALNT6 CLCA2 IRX4 DLX6 MPZL3 IDH1 GPX1 ANXA11 CBX1 ADAMTS6 SGMS2 LGR4 CIDEA NUP42 ST3GAL4 UACA CCNI2 RAPGEF1 FHL3 MOXD1 BLNK FGF16 TUBB2B ORAI1 CYP27C1 MAPK8IP1 RHOBTB2 NELL1 F3 ZNF462 CDON PRRG1 UPK1B GRPR MMD KCTD1 MAN2B2 ZFAND6 BASP1 ALPL SEMA7A ADAM8 TMEM167A COL9A1 SRSF4 OCLN FA2H BTBD19 CAPN5 GIPC2 NR2F1 MPPED2 NEDD9 MAP7 DLX3 BCAP31 KREMEN1 PLOD1 CBLN4 NR2F2 ELN NIBAN2 SEC62 HS6ST1 RANBP9 TTC39A GATA3 RNF208 ESRP2 EPHX2 PICK1 GTF3C6 AKR1A1 MXD1 MGAT5B ROBO1 SYT17 SREK1IP1 TNIP1 FGF8 SOX8 MMP2 FEZ1 EFNA5 HEY1 ROMO1 RGS19 BMP7 TMEM132C FZD1 NDFIP1 IL17RD CRIP2 PRDM12 MAP7D2 PTP4A1 RAB39A LMX1A DHDH SLC13A3 HS3ST3A1 CRHBP TFAP2A PSMD12 SLC35B2 PAX2 RET DSG2 GAR1 SLC35B3 RASA3 PCDH1 ETV4 ATP8B1 RBBP8 ZMYND11 DPYSL5 MAPKAPK2 CPPED1 S100A16 IRX1 CD82 STX7 FOXG1 RRAGD MT-ND4L S100A11 PHLDA2 CA12 GOLPH3L COL2A1 CIB1 AUTS2 C1orf216 PDE8A GPX7 FSCN1 GRB10 ZBTB16 DHRS3 TFAP2E EIF2AK3 FBRSL1 RNF152 MPZL2 LFNG RNF144A AFG2A DTX2 SH3PXD2B PNOC EPN3 LGALS3 SOX13 SIX1 PADI1 ZNF385C HS3ST6 JAG1 NGFR WNK2 SEMA3D PACSIN1 ACKR5 B3GNT2 TNS4 XRCC4 SS18L2 SPTSSB EMP1 GPD1L TUBB3 HVCN1 HPS1 TSPAN13 MEST FABP3 HOMER2 SOX10 AGR2 SLC4A2 SPRY2 ITGB3 PRDX1 MYO1E GFPT2 DBX2 SCIN STK39 CADPS2 ASB9 TNFRSF19 ODF2L SEMA3F FGF18 KCNK1 LEPROTL1 ETV6 RELT GALNT3 SH3YL1 BSG CADM3 ASS1 CCDC3 SMYD2 RNF150 PRKCD PDLIM4 PRNP MYLK GBX2 SEMA4D NANOS1 RNF146 AP1S2 EYA2 WFDC1 CLDN3 RIPPLY3 CAMK1G DAB1 FGF10 APOD PPP3CA DEF6 ABTB3 PACSIN3 PTER CDH1 ARL4C RPIA RASL11B GAP43 DYNLRB1

Column: develop-152-204533-TableS1.xlsx-soft_annotation-gene_name
Genes (166): FGF18 FA2H MYLK GFPT2 PRNP DSG2 ANXA11 C1orf216 DEF6 CADPS2 CD82 HOMER2 TUBB2B RET ASB9 PDLIM5 GRB10 SEMA4D OCLN SCIN ZFAND6 ABTB3 PPP3CA SMYD2 LFNG PAK1 LMX1A RNF144A FZD1 SDHB SH3PXD2B NIBAN2 ZNF385C ZBTB16 PRDM1 FHL3 GAP43 RRAGD RASA3 BSG CIDEA PNOC CPPED1 DUSP6 DACH1 SGMS2 TSPAN13 HEY1 ATP8B1 RAB39A CA12 ETV6 RIPPLY3 SPTSSB BLNK PRRG1 TFAP2A ESRP2 MAPK8IP1 DHRS3 RHOBTB2 PACSIN1 COL9A1 UPK1B TMEM132C PAX2 LGR4 PTER SLC35B2 HS3ST6 MAPKAPK2 PCDH1 ROBO1 SOX10 WNK2 FEZ1 CD99 IRX1 ZNF462 PLOD1 RASL11B SEMA3D CDH1 HPS1 NELL1 ALPL S100A11 GPD1L TTC39A STK39 CADM3 MAP7 MMD RELT CDON MYO1E RNF152 BTBD19 KCTD1 NEDD9 HVCN1 JAG1 SLC7A5 SYT17 CYP27C1 RAPGEF1 CLDN3 SPRY2 MPPED2 ST3GAL4 NGFR PDLIM4 RCC2 GALNT3 FSCN1 HS6ST1 LEPROTL1 GPX1 B3GNT2 GPX7 NUP42 EMP1 IL17RD PDE8A CAPN5 GALNT6 EYA2 LGALS3 GBX2 RNF146 RGS19 ASS1 FABP3 GATA3 CCNI2 RANBP9 ADAMTS6 AFG2A ITGB3 CAMK1G BMP7 PHLDA2 RNF208 MOXD1 FBRSL1 MXD1 SOX13 KREMEN1 CRIP2 NR2F2 SEMA7A F3 SLC13A3 JPH1 BASP1 WFDC1 ELN CRHBP ARL4C MAP7D2 GTF3C6 NDFIP1 PRKCD MMP2 SIX1 PACSIN3

Column: develop-152-204533-TableS1.xlsx-peaks_six1BS_annotation-gene_name
Genes (143): TTC39A ZFAND6 COL9A1 SMYD2 FHL3 SLC13A3 PNOC RNF208 EMP1 MAP7 PAK1 ANXA11 B3GNT2 HOMER2 SCIN ZNF462 CD99 PACSIN3 MPPED2 STK39 KREMEN1 SH3PXD2B PACSIN1 GPD1L WNK2 PPP3CA HPS1 PHLDA2 ASS1 SOX10 TUBB2B CPPED1 ESRP2 ELN MAP7D2 MOXD1 CD82 PTER RHOBTB2 PDLIM5 LGR4 JPH1 ATP8B1 NELL1 RRAGD CA12 SYT17 RNF144A FGF18 MAPK8IP1 HS3ST6 SEMA7A PRKCD RASL11B LMX1A CADPS2 JAG1 GTF3C6 RNF146 CAMK1G CIDEA GAP43 ETV6 S100A11 CDON WFDC1 PRDM1 SLC35B2 ST3GAL4 ARL4C LGALS3 IRX1 KCTD1 NEDD9 PRRG1 ASB9 CLDN3 DSG2 ADAMTS6 RAB39A GFPT2 CADM3 FA2H GRB10 BASP1 FZD1 SEMA4D F3 ROBO1 PRNP MAPKAPK2 RET DUSP6 BSG GBX2 MYO1E TSPAN13 DACH1 CDH1 ZNF385C ZBTB16 HS6ST1 AFG2A BLNK ALPL MYLK SEMA3D RASA3 PLOD1 TMEM132C SGMS2 LEPROTL1 PDLIM4 FSCN1 CAPN5 SOX13 PDE8A CYP27C1 CRIP2 RIPPLY3 EYA2 RELT MMP2 SPTSSB BMP7 NDFIP1 MMD TFAP2A GPX7 BTBD19 CRHBP SPRY2 SIX1 IL17RD RNF152 FEZ1 FBRSL1 LFNG HEY1 GALNT3 GALNT6 NGFR ABTB3

Column: develop-152-204533-TableS1.xlsx-Six1_BS_new-gene_name
Genes (144): PRRG1 ST3GAL4 DSG2 NDFIP1 HPS1 RET MAPKAPK2 B3GNT2 SLC35B2 CLDN3 CD99 CDH1 HS6ST1 RNF152 LGALS3 PDE8A RNF208 RASA3 DUSP6 PDLIM4 HOMER2 KREMEN1 JAG1 EMP1 GRB10 SOX10 PDLIM5 ZNF385C NGFR NEDD9 IL17RD PNOC CADM3 RNF144A BLNK CIDEA RASL11B BTBD19 EYA2 RRAGD CDON MAP7 CAPN5 FGF18 MAPK8IP1 MYLK PLOD1 ABTB3 NELL1 CPPED1 SOX13 PAK1 MYO1E SEMA4D STK39 GFPT2 LMX1A DACH1 MPPED2 ZNF462 WNK2 F3 ZFAND6 SCIN ADAMTS6 SIX1 PACSIN1 ROBO1 GPX7 BSG RIPPLY3 ATP8B1 RANBP9 IRX1 PPP3CA GTF3C6 PRNP PACSIN3 GPD1L TTC39A TMEM132C FEZ1 S100A11 FZD1 COL9A1 SYT17 HEY1 FA2H BMP7 PHLDA2 LGR4 PRKCD MOXD1 PTER AFG2A CAMK1G MMP2 TSPAN13 ASS1 CD82 CRIP2 GALNT3 JPH1 MAP7D2 SPTSSB ANXA11 BASP1 SEMA7A SEMA3D GALNT6 CA12 GBX2 CRHBP PRDM1 ALPL TFAP2A RAB39A KCTD1 SGMS2 FHL3 HS3ST6 CADPS2 FBRSL1 MMD ELN SMYD2 ETV6 WFDC1 ARL4C FSCN1 TUBB2B LFNG CYP27C1 SPRY2 RNF146 SLC13A3 RHOBTB2 ZBTB16 GAP43 ESRP2 ASB9 LEPROTL1 SH3PXD2B RELT

Column: develop-152-204533-TableS1.xlsx-putative_Six1_targets-Gene_name; develop-152-204533-TableS1.xlsx-homology-Unnamed_1
Genes (152): NDFIP1 RHOBTB2 TUBB2B SEMA4D DUSP6 ZNF462 SMYD2 LGALS3 ATP8B1 GAP43 STK39 SYT17 CRIP2 BSG KCTD1 HEY1 PRDX1 CYP27C1 RASA3 ESRP2 GPX7 HS6ST1 SOX10 CA12 HPS1 HS3ST6 ZFAND6 DACH1 MAP7 PDE8A CAPN5 NELL1 PDLIM5 CD82 CAMK1G AGR2 SLC13A3 RNF146 NGFR IL17RD KREMEN1 TFAP2A F3 CADM3 ABTB3 GRB10 SEMA7A BMP7 CADPS2 MYLK SEMA3D EMP1 MEST DSG2 CDON MAPKAPK2 ELN CPPED1 GFPT2 RNF152 ZBTB16 AFG2A B3GNT2 NOAZFP ANXA11 LEPROTL1 RNF144A PRDM1 ST3GAL4 S100A11 SLC35B2 RASL11B SIX1 SOX13 SPRY2 ALPL PDLIM4 HOMER2 MPPED2 PHLDA2 RPIA WFDC1 RET GTF3C6 SCIN CLDN3 PICK1 FZD1 FA2H PLOD1 SH3PXD2B ASS1 RAB39A NEDD9 ADAMTS6 ROBO1 ARL4C SPTSSB RIPPLY3 RRAGD BTBD19 TTC39A WNK2 PTER LMX1A PNOC CDH1 IRX1 PACSIN1 BLNK MAP7D2 TSPAN13 JAG1 PAK1 LGR4 FHL3 LFNG PPP3CA FGF18 MMP2 GALNT3 MYO1E FBRSL1 TMEM132C RNF150 GPD1L ZNF385C CD99 GBX2 SGMS2 PRRG1 CRHBP RNF208 GALNT6 MAPK8IP1 RELT PRNP BASP1 EIF2AK3 ASB9 AKR1A1 CIDEA FEZ1 PRKCD FSCN1 PACSIN3 ETV6 EYA2 COL9A1 MOXD1 JPH1 MMD

Column: develop-152-204533-TableS1.xlsx-homology-human_genome_hg38_GRCh38; develop-152-204533-TableS1.xlsx-homology-Unnamed_8; develop-152-204533-TableS3.xlsx-Six1targets-GeneID; develop-152-204533-TableS3.xlsx-Six1targets-GeneName; develop-152-204533-TableS3.xlsx-Six1targets-gene_symbol
Genes (155): NGFR KLF17 MAPKAPK2 GTF3C6 PRRG1 HPS1 SMYD2 FEZ1 RNF208 KCTD1 GPX7 SEMA7A TSPAN13 JAG1 GRB10 BSG PHLDA2 TFAP2A IL17RD PAK1 LGALS3 SLC35B2 NEDD9 SIX1 ADAMTS6 MAP7D2 SGMS2 ZFAND6 BASP1 GALNT3 EYA2 EMP1 SEMA3B RHOBTB2 TUBB2B MAP7 FHL3 RET GBX2 FBRSL1 FZD1 ABTB3 AFG2A TMEM132C FSCN1 ROBO1 HS6ST1 MMP2 CLDN3 RNF152 CDH1 MMD HOMER2 FA2H TTC39A BLNK ZBTB16 AGR2 BMP7 LGR4 RAB39A RPIA JPH1 ARL4C ASS1 SOX10 B3GNT2 PRNP PDE8A DACH1 RNF146 MYO1E HS3ST6 CADM3 COL9A1 RIPPLY3 NDFIP1 PRDM1 LEPROTL1 ASB9 TUBB2A MYLK MEST SEMA4D S100A11 PICK1 SPTSSB SOX13 SCIN ETV6 PRKCD PLOD1 HEY1 SLC13A3 ST3GAL4 CAPN5 KLF18 SH3PXD2B CD99 CRIP2 SPRY2 RASA3 NELL1 CYP27C1 WNK2 CADPS2 LMX1A ZNF462 CA12 RNF150 CIDEA MAPK8IP1 KLF14 ESRP2 STK39 SEMA3D LFNG WFDC1 MOXD1 MPPED2 F3 FGF18 IRX1 DSG2 ATP8B1 PNOC BTBD19 PDLIM4 GFPT2 PDLIM5 PPP3CA RELT DUSP6 RRAGD ANXA11 CD82 CAMK1G PACSIN3 AKR1A1 GPD1L NOAZFP RNF144A PTER SYT17 PRDX1 RASL11B PACSIN1 CDON EIF2AK3 GALNT6 KREMEN1 ALPL GAP43 CRHBP ZNF385C

Column: develop-152-204533-TableS3.xlsx-Deafness-loci-Gene_name
Genes (38): B3GNT2 PACSIN1 RASL11B MPPED2 ST3GAL4 PRRG1 MAPK8IP1 PDLIM4 ASB9 CDON RET PLOD1 KREMEN1 STK39 CD82 BMP7 CADM3 SIX1 JAG1 ZFAND6 LGR4 RHOBTB2 RASA3 NDFIP1 CADPS2 PACSIN3 LMX1A RNF144A MAP7D2 GALNT6 FEZ1 S100A11 GALNT3 CD99 HOMER2 EMP1 PDE8A ETV6

Column: develop-152-204533-TableS3.xlsx-Deafness-loci-Gene_stable_ID
Genes (39): MAP7D2 ASB9 ZFAND6 PACSIN1 JAG1 PDLIM4 AFG2A SIX1 CDON CADPS2 PRRG1 S100A11 BMP7 HOMER2 LMX1A EMP1 ETV6 GALNT6 STK39 NDFIP1 CD82 RHOBTB2 ST3GAL4 PDE8A PACSIN3 PLOD1 MAPK8IP1 KREMEN1 GALNT3 RET B3GNT2 RNF144A CADM3 RASL11B MPPED2 CD99 RASA3 FEZ1 LGR4

Column: develop-152-204533-TableS4.xlsx-OMIM-deafness-database-Approved_Gene_Symbol; develop-152-204533-TableS4.xlsx-OMIM-deafness-database-Ensembl_Gene_ID
Genes (183): MSRB3 TMC1 GPRASP2 MYH9 EYA1 REST ATP2B2 CEACAM16 TBL1Y CEP250 MCM2 CIB2 MYO6 SYNE4 BCAP31 GJB6 PRPS1 TECTA DSPP PDE1C GRHL2 PPIP5K2 MIA3 CRYM ATOH1 USP48 ABCC1 METTL13 GATA3 HGF MPZL2 KCNQ4 EPHA10 ILDR1 PCDH15 A2ML1 S1PR2 DLX5 AFG2A RPGR GIPC3 KCNJ16 OSBPL2 JAG1 OTOG NMNAT1 FGF3 CEP78 PTPRQ USH1G EPS8 PDZD7 THOC1 USH1C RNF220 DCDC2 DNMT1 OTOF ATP6V1B1 GRXCR2 MYO7A SERPINB6 PBX1 MARVELD2 AMMECR1 TRIOBP CD164 COCH SLC4A11 GPR156 DMXL2 HOXA2 DNAJC3 WBP2 CABP2 CDH23 GRAP AFG2B MAP1B ACTG1 TUBB4B LRTOMT PAX3 ESRP1 OTOA DIAPH1 SPTBN4 RRM2B ATP11A GREB1L TBC1D24 TRRAP TNC IARS2 RDX SLC26A4 SERAC1 SLC26A5 SIX1 MINAR2 ROR1 ATP6V0A4 BSND GPSM2 MYO15A CLRN2 CLIC5 COL11A1 TSPEAR P2RX2 TMEM132E ESRRB TRMU GJB2 TMPRSS3 DIABLO WHRN SIX5 EYA4 EXOSC2 COL4A6 SLC12A2 SMPX CLDN9 CLDN14 SLC44A4 MYO3A SLITRK6 TPRN NLRP3 GGPS1 SCD5 HOMER2 USP53 CACNA1D KMT2D GJB3 MET SLC17A8 GAB1 ADCY1 LOXHD1 EPS8L2 CLPP COL11A2 POU3F4 YAP1 ATP6V1B2 POU4F3 MITF CDC14A AIFM1 KARS1 PNPT1 SPNS2 PJVK STRC LHFPL5 CCDC50 ACTB TIMM8A ESPN WFS1 DKC1 MYH14 RIPOR2 PI4KB LMX1A NARS2 GSDME PSMC3 MANF TMIE ABHD12 GRXCR1 PLS1 ELMOD3 BDP1 AP1B1 KITLG NOP10 VPS33B OTOGL
